Paper: PMC8483338 (part 5 of 5)
Gene lists read by software from the paper's tables and supplementary files (Rummagene). Names were converted to human gene symbols, whatever the organism studied; row order is not kept.

Column: ppat.1009919.s010.xlsx-18-Unnamed_1
Genes (1072): AAK1, AARS1, ABCC1, ABHD12, ABHD16A, ABHD17A, ABHD18, ABHD3, ABI2, ABLIM1, ACOT9, ACP1, ACSL4, ACTR3, ADAM10, ADAM8, ADCY7, ADIPOR2, ADNP2, ADPGK, ADRM1, ADSL, AEBP2, AFF1, AFG3L2, AFTPH, AGFG1, AGGF1, AGPS, AKAP11, AKAP13, AKAP9, AKNA, ALAS1, ALG3, AMBRA1, ANAPC1, ANAPC11, ANKIB1, ANKRD10, ANKRD12, ANKRD36, ANP32A, ANXA11, AP1G1, AP2B1, AP3M1, APAF1, APBB1IP, APEH, APLP2, APPL2, ARAP1, ARCN1, ARF4, ARFGAP2, ARFGEF1, ARGLU1, ARHGAP15, ARHGAP9, ARHGEF1, ARHGEF3, ARHGEF6, ARID1B, ARID4A, ARID4B, ARL6IP4, ARMC8, ARPC2, ARRB2, ASAP1, ASCC2, ASCC3, ASH1L, ASH2L, ASL, ATF2, ATG13, ATG16L2, ATG4B, ATOSA, ATP10A, ATP11B, ATP1A1, ATP2C1, ATP5PB, ATP5PD, ATP8A1, ATRX, ATXN1, ATXN2L, ATXN3, ATXN7, ATXN7L1, AVL9, B4GALT1, B4GALT3, BABAM2, BAG6, BAZ1A, BBX, BCL11B, BCL7C, BCR, BECN1, BIRC6, BLTP1, BLTP2, BLVRA, BMS1, BNIP2, BOD1L1, BRD7, BTAF1, BTN2A1, BTN3A2, BTRC, BUB3, BUD13, BUD23, C2CD5, CA5B, CACYBP, CAPN3, CAPRIN1, CAPZA1, CARD11, CASP2, CASP8, CAST, CBX3, CCAR2, CCDC25, CCDC82, CCDC88C, CCDC90B, CCDC93, CCM2, CCNL1, CCNL2, CCP110, CCT7, CD164, CD44, CD46, CD47, CD53, CD74, CD96, CDC42SE1, CDK13, CDK16, CDK17, CDK19, CDK5RAP1, CDK5RAP3, CELF1, CELF2, CENPN, CENPT, CEP120, CEP164, CEP350, CEP57, CES2, CFLAR, CHD4, CHD8, CHFR, CHTOP, CIC, CIRBP, CLASP1, CLCC1, CLEC2D, CLINT1, CLIP1, CLK1, CLK3, CLPTM1L, CLTC, CNDP2, CNOT1, CNOT2, CNOT8, CNOT9, CNPY3, CNTRL, COG1, COG5, COP1, COPA, COPB2, COPG1, COPS3, COPS5, COPS6, CPNE1, CPSF7, CRBN, CREBBP, CRYZL1, CSDE1, CSGALNACT2, CTC1, CTDP1, CTDSP2, CTLA4, CTNS, CTPS1, CUL3, CWC25, CXorf38, CYFIP1, CYLD, CYP20A1, CYP4V2, CYTH1, DBF4, DCAF11, DCAF17, DCAF7, DCAF8, DCP2, DDB1, DDX21, DDX39A, DDX42, DDX47, DDX49, DDX50, DDX60L, DEF8, DENND10, DENND4B, DGKH, DGLUCY, DHTKD1, DHX15, DHX30, DHX40, DIABLO, DICER1, DIDO1, DLG1, DLG3, DLST, DMAC2, DNAJA1, DNAJB6, DNAJC13, DNAJC19, DNAJC3, DNM1L, DNM2, DNMT1, DOCK10, DOCK11, DOCK2, DOCK8, DOCK9, DOP1A, DPH5, DPH7, DPP7, DPYD, DYNLRB1, ECE1, EDRF1, EEF1AKMT2, EEIG1, EFCAB14, EIF2B5, EIF3I, EIF4A2, EIF4E2, EIF4E3, EIF4G1, EIF4G2, EIF4H, ELF1, ELMOD3, ELOB, ELOC, ELOVL5, ELP1, ELP2, EML3, ENTPD4, EPB41, ERBIN, ERCC6L2, ERP29, ESYT1, ESYT2, ETFA, ETNK1, ETV3, ETV6, EWSR1, EXOC3, EXOC7, EZH2, FAM111A, FAM120A, FAM193B, FAM204A, FAM50A, FAM53B, FANCD2, FASTKD1, FASTKD4, FBRSL1, FBXL4, FBXO32, FBXO38, FBXO42, FBXO44, FBXO7, FBXW7, FCF1, FCGRT, FDFT1, FES, FGD3, FIP1L1, FLII, FMNL1, FNDC3A, FOCAD, FPGS, FRYL, FTSJ3, FUS, FXR1, FYB1, FYN, FYRD1, G3BP1, G3BP2, GABPB2, GAK, GANAB, GBP3, GBP5, GCC2, GCLM, GGA3, GGNBP2, GIGYF1, GIT2, GLOD4, GLRX3, GLS, GMFG, GNB1, GOLGA4, GOLGA8B, GON4L, GORASP1, GOT2, GPBP1L1, GPS1, GRK6, GSPT1, GSR, GTF3A, GTF3C1, GTPBP10, H2AZ2, HAPLN3, HAUS2, HAUS5, HAUS6, HBP1, HCFC1, HCLS1, HDAC7, HELB, HELZ, HERC1, HIPK1, HIPK3, HK1, HLA-A, HLA-B, HMGB1, HMGN1, HNRNPC, HNRNPH1, HNRNPH3, HNRNPM, HNRNPR, HNRNPUL1, HP1BP3, HSF1, HSH2D, HSPA14, HSPA9, IBTK, IDS, IFI16, IFNAR1, IKBKB, IKZF1, IL12RB1, IL17RA, IL2RA, IL4R, IL6ST, IL7R, ILF2, ILF3, ILK, IMPDH1, INIP, INO80E, INPP4B, INPP5K, INTS11, INTS6, INTS8, IQGAP1, IRF3, IRF7, ITGAL, ITGB1, ITGB7, ITPR1, IVNS1ABP, JADE2, JMJD1C, KAT6A, KCTD20, KCTD9, KDM2A, KDM4A, KDM4B, KDM6A, KDM7A, KHSRP, KIAA0319L, KIF21B, KIF5B, KMT2A, KMT2C, KMT2E, KNTC1, KPNA1, KPNA4, KPNA6, KPNB1, KRI1, LAMTOR3, LAMTOR5, LAS1L, LBR, LCK, LCP2, LDLRAD4, LEF1, LGALS8, LIG1, LIMS1, LLGL1, LNPEP, LONP2, LPCAT4, LRCH4, LRP8, LRPPRC, LSM14A, LTAP1, LUC7L3, LYPLA1, LYST, MACF1, MACO1, MACROH2A1, MAEA, MAN2B1, MAN2C1, MAP2K4, MAP3K1, MAP3K4, MAP4K1, MAP4K4, MAP4K5, MAPK9, MAPKAPK3, MAPKAPK5, MARK3, MAST3, MASTL, MATR3, MBD6, MBNL1, MBTPS1, MCCC1, MCM6, MDM2, MDN1, ME2, MED13L, MED17, MED6, MEF2D, METTL26, METTL8, MFF, MFN2, MFSD8, MGST3, MICOS10, MIDEAS, MINK1, MIS12, MKNK2, MKRN1, MLXIP, MOB3A, MOGS, MOV10, MPC2, MPPE1, MPRIP, MR1, MRPL43, MRPL49, MSH3, MTCH2, MTMR14, MTMR3, MTOR, MTX3, MVD, MX1, MYCBP2, MYD88, MYL6, MYNN, MYO5A, MYO9B, N4BP2L2, NAA15, NAA16, NAA25, NAAA, NAGK, NAP1L4, NASP, NAXD, NBAS, NBR1, NCK2, NCKAP1L, NCOA2, NCOR2, NDE1, NDEL1, NDFIP1, NDUFA10, NDUFS1, NEDD9, NEK7, NFATC1, NFATC3, NFKB2, NFKBID, NFKBIZ, NFRKB, NFX1, NFYC, NGLY1, NHERF1, NIBAN1, NIN, NIPAL3, NIPBL, NISCH, NIT2, NKIRAS2, NLRC5, NLRP1, NME6, NOL8, NOL9, NPEPPS, NPLOC4, NR1H2, NRDC, NSD1, NSD3, NSUN2, NT5C, NUB1, NUCKS1, NUP153, NUP214, NUP58, NUP88, OCIAD1, ODF2L, OGT, OPTN, ORC4, OS9, OSBP, OSBPL3, OSBPL8, OSGEP, OXA1L, P4HA1, PAFAH1B1, PAG1, PAN2, PANK2, PAPOLG, PARP8, PATL2, PCBP2, PCGF3, PCIF1, PCNT, PCNX1, PCSK7, PCYOX1, PDCD4, PDCD6, PDCD6IP, PDE4DIP, PDIA6, PDK1, PDPK1, PDPR, PDS5A, PELP1, PER1, PEX1, PFDN5, PFKP, PGGHG, PHF11, PHF12, PHF20L1, PHYKPL, PI4KB, PIAS2, PICALM, PICK1, PIGG, PIGO, PIH1D1, PIKFYVE, PIP5K1A, PKN2, PLAC8, PLCD1, PLCG1, PLEKHA2, PLEKHA5, PLEKHM2, PML, PMM1, PMPCB, PMS1, PNPLA8, POLK, POLR1A, POLR3E, POU2F1, PPA2, PPHLN1, PPIA, PPIL2, PPM1K, PPP1CB, PPP1R12A, PPP1R21, PPP1R9B, PPP2R5A, PPP2R5C, PPP4C, PPP4R2, PQBP1, PREX1, PRKACB, PRKCB, PRKCQ, PRKRA, PRMT2, PROSER1, PRPF8, PRR13, PRRC2B, PRRC2C, PSMD2, PSMD4, PSMD5, PSME2, PSME3, PTBP2, PTCD3, PTPN11, PTPN2, PTPN22, PTPN6, PTPN7, PTPRA, PTPRC, PTPRJ, PTTG1IP, PUM1, PXN, QKI, QTGAL, QTRT2, RAB18, RAB27A, RAB3GAP2, RAB3IP, RAB7A, RAB8B, RABGAP1L, RAD17, RALGDS, RANBP2, RANBP3, RANBP9, RANGAP1, RAPGEF6, RASA1, RASA3, RASGRP1, RASGRP2, RASSF2, RASSF5, RB1CC1, RBCK1, RBL2, RBM25, RBM33, RBM38, RBM39, RBM5, RBM7, RC3H1, RELT, REPS1, RETREG3, RETSAT, RFC1, RFTN1, RHOT1, RICTOR, RIF1, RIPOR2, RNF10, RNF103, RNF123, RNF167, RNF185, RNF19A, RNF213, RNF216, RNF38, RNH1, RPAP2, RPL10A, RPL13A, RPL17, RPL22L1, RPL3, RPL7L1, RPN1, RPN2, RPP30, RPS12, RPS13, RPS24, RPS6KA3, RPS6KB1, RPS9, RRP12, RRP1B, RSL24D1, RSRC2, RTN4, RUNX2, RUVBL1, RXRB, SAE1, SAMHD1, SAP30BP, SART3, SAXO6, SBNO1, SCAF11, SCAMP1, SCAP, SCARB2, SCYL2, SDHA, SEC14L1, SEC24B, SEC24C, SEL1L, SEL1L3, SELENOT, SELL, SEMA4D, SENP2, SENP5, SENP7, SERBP1, SERPINB9, SF1, SF3B3, SFI1, SFXN1, SH2D3A, SHC1, SHISA5, SHOC2, SIDT1, SIGIRR, SIK3, SLC12A9, SLC20A2, SLC25A13, SLC25A36, SLC30A7, SLC33A1, SLC35B2, SLC38A1, SLC38A2, SLC44A2, SLC66A2, SLC6A6, SLC75A1, SLMAP, SLTM, SMAD3, SMARCA4, SMARCA5, SMARCAD1, SMARCC1, SMARCD1, SMARCD2, SMC5, SMCHD1, SMG1, SMIM7, SMU1, SNAP29, SNRNP70, SNX25, SOCS4, SORL1, SOS2, SP100, SP110, SP140, SPAG9, SPATA13, SPG11, SPG7, SPPL3, SPTAN1, SREBF2, SREK1, SRP68, SRPRA, SRRT, SRSF1, SRSF3, SSBP1, SSBP3, SSH1, SSH2, STARD3, STAT2, STAT3, STAT6, STAU1, STK10, STK11, STK38, STK40, STRN4, SUB1, SUMF2, SUN1, SUN2, SUZ12, SYMPK, SYNE1, SYNE2, SYNE3, SYTL1, SYTL3, SZRD1, SZT2, TACC3, TAF11, TAF15, TAF1C, TAF2, TANGO2, TANK, TARBP1, TASOR, TAX1BP1, TBC1D10C, TBC1D22A, TBC1D5, TBCD, TBL1XR1, TBXAS1, TCERG1, TCOF1, TDP1, TES, TET2, TEX264, TFAM, TFDP2, THOC2, TINF2, TIPRL, TLK2, TM9SF2, TMA7, TMC6, TMEM116, TMEM131L, TMEM14B, TMEM161B, TMEM259, TMEM63A, TMX1, TNFAIP8, TNFRSF25, TNIK, TNIP1, TNPO3, TNRC18, TNRC6A, TNRC6B, TOP2B, TOP3A, TOPBP1, TPD52L2, TPP1, TPP2, TPR, TPT1, TRA2A, TRAF3IP3, TRAF5, TRANK1, TRAPPC10, TRERF1, TRIM33, TRIM41, TRPC4AP, TSC1, TSFM, TSPAN32, TSPOAP1, TSR1, TTC14, TTC17, TTC19, TTC3, TTC39B, TTC39C, TTC7A, TTLL5, TUBGCP6, TUT4, TWF1, TXNDC11, TYMP, U2SURP, UBA1, UBA7, UBAP2, UBAP2L, UBE2D3, UBE2G1, UBE2J2, UBE2Q1, UBE2Q2, UBE2V1, UBE3C, UBE4B, UBN1, UBOX5, UBQLN1, UBR2, UBR3, UBR5, UBTF, UGGT1, ULK2, UPF1, USP1, USP10, USP11, USP32, USP33, USP34, USP38, USP7, USP8, USP9X, UST, VCF1, VIM, VPS13C, VPS13D, VPS26C, VPS33B, VPS39, VPS53, VRK3, WARS1, WASHC3, WDR11, WDR26, WDR33, WDR45, WDR48, WIPF1, WNK1, WWP2, XPNPEP1, XPO1, XPO6, XPO7, XRCC5, XRN2, YBX1, YME1L1, YTHDC1, ZAP70, ZBTB44, ZC3H12D, ZC3H14, ZC3H7B, ZCCHC10, ZDHHC20, ZDHHC5, ZFYVE27, ZMYM6, ZMYND8, ZNF107, ZNF266, ZNF276, ZNF346, ZNF384, ZNF451, ZNF506, ZNF512B, ZNF644, ZNF687, ZNG1E, ZNRF2, ZRSR2, ZSWIM8, ZZEF1

Column: ppat.1009919.s010.xlsx-19-PPIs_in_the_26_and_50_shared_genes
Genes (15): BRCA2, CHGB, DAP3, DNM1L, EIF4A2, FBN1, HNRNPDL, KRT81, KRT86, MYSM1, PFDN5, PTPRC, PYM1, STC2, TTC3

Column: ppat.1009919.s010.xlsx-19-Unnamed_1
Genes (15): ACIN1, APLP2, ARID2, BRD8, CSTPP1, EIF4A2, FBN1, ITGAE, KRT73, KRT81, MRPS10, PABPC3, POLG, STAT4, STC2
